Gene lists read by software from the paper's tables and supplementary files (Rummagene). Names were converted to human gene symbols, whatever the organism studied; row order is not kept.

Genes (221): ABAT, ABCA6, ABCC10, ACOX1, ACSM3, ACTG1, AGFG2, AIM2, ALDOC, ANKRD11, ANXA3, ANXA7, ARAP2, AREG, ARHGAP29, ARPC2, ASF1B, ASTE1, ATF2, ATP7A, AUTS2, B3GNT2, BCKDK, BCL2, BIRC5, BLM, BRD4, CANX, CAVIN2, CCN3, CCNE2, CD72, CDC45, CDKN1C, CDKN2D, CDT1, CEBPD, CLCN6, COPZ2, CRK, CRYBG3, CTBP2, CTH, CTSA, CUL2, CXCL8, CYP4B1, DAB2, DBP, DHFR, DLL4, DNAJB6, E2F8, ECM2, EHD1, EIF4E, EIF4G1, ESF1, FAS, FCAR, FGF2, FOLR1, FOSB, GABPB1, GEM, GINS2, GLYR1, GPR137B, H2AC8, H2BC11, H2BC21, H2BC8, HNRNPA1, HNRNPA2B1, HSD11B1, HSP90B1, HSPA1A, HSPG2, IFI44L, IL1B, IL6, INHBC, INHBE, INTS12, IQGAP1, IRF2, IRF4, JAG1, JMJD6, KAT5, KLHL24, KLRC1, KLRC2, KRT6B, KYNU, LEF1, LIG1, LIPG, LMAN1, LMAN2L, LPAR6, LRP4, MAK16, MANSC1, MARCKS, MBD4, MBNL2, MCM10, MCM3, MCM4, MCM5, MELK, MKNK1, MKNK2, MRM2, MYC, MYCBP2, N4BP2L1, NAA15, NAP1L3, NAT1, NDUFAF3, NEU1, NFATC3, NFKB1, NONO, NOTCH1, NRG1, NRIP3, NRN1, NUDT1, NUP85, OASL, OBSL1, ORC1, PAK2, PAX5, PBXIP1, PCDH7, PCDH9, PDE4DIP, PEX11B, PGS1, PIMREG, PITPNC1, PLAU, PNP, POLA1, POLE2, POPDC3, PPARD, PRKCB, PRR16, PTGS2, RAB5A, RALGDS, RBMS3, RELA, REXO5, RPL27A, RPL5, RPS6, RYK, SART3, SCD5, SEPTIN6, SKP2, SLC14A1, SLC1A4, SLC26A6, SLC30A5, SLC4A7, SLCO1B3, SLPI, SNAI1, SNX19, SOD1, SP3, SPANXA1, SPANXB1, SPANXC, SPRY2, SRSF7, STAT4, STC1, SULT1E1, SYBU, TBC1D3, TBC1D3C, TBL1XR1, TGFB1, TGFB2, TGIF2, TMC6, TMCO1, TMEM100, TMEM40, TMEM50B, TMT1A, TNF, TNFSF9, TNPO1, TOMM22, TP53I3, TP63, TREM1, TSPAN14, TXNIP, TYMS, VASH2, WBP1L, WDR37, WNK1, XIAP, ZEB1, ZFPM2, ZIC1, ZMYM5, ZNF165, ZNF26, ZNF331
Column: 41523_2022_431_MOESM6_ESM.xlsx-BasalvsHer2RaceAA-Symbol; 41523_2022_431_MOESM6_ESM.xlsx-BasalvsHer2RaceW-Symbol; 41523_2022_431_MOESM6_ESM.xlsx-BasalvsLumBRaceAA-Symbol; 41523_2022_431_MOESM6_ESM.xlsx-BasalvsLumBRaceW-Symbol; 41523_2022_431_MOESM6_ESM.xlsx-BasalvsLumARaceAA-Symbol; and 40 more
Caption: to breast cancer disparities. Therefore, we compared the expression of the 226 genes in PAM**5**  Supplementary Table 5

Genes (20): BIRC5, CCNE2, CD72, CDC45, CDT1, CRYBG3, CXCL8, H2AC8, NAT1, NRG1, PIMREG, PTGS2, SPANXB1, SPANXC, STC1, TBC1D3, TMEM100, TNFSF9, TP63, ZFPM2
Column: 41523_2022_Article_431.nxml--Unnamed_0
Caption: number of race-related differentially expressed ASR genes, which included 1 in Basal, 7 in Her**2**  Differentially expressed ASR genes within a given PAM50 subtype between AA or WBasalHer2TBC1D3CXCL8STC1CCNE2TP63H2AC8LumBSPANXCNAT1SPANXB1LumATMEM100Normal-likeCDT1NRG1PTGS2CRYBG3BIRC5CDC45TNFSF9PIMREGCD72ZFPM2

Paper: PMC9192737
